Paper: PMC12469600
Gene lists read by software from the paper's tables and supplementary files (Rummagene). Names were converted to human gene symbols, whatever the organism studied; row order is not kept.

Column: genes-16-01080.nxml-Table_3-Gene
Genes (9): ABCA5, ANKDD1A, ANKH, ATP2A2, CUL9, CUTC, MED19, PAPLN, PTPRZ1
